Source: Rummagene, which extracts columns of genes from supplementary tables. Genes are given as human symbols even where the study used another organism, and not in the table's order.

Genes (361): PRIM1, DEK, BRCA2, FANCG, CENPL, MCM5, POLD1, HJURP, PHF19, RUMY1, BORA, KIF2C, SMC4, STMN1, GGH, PRR11, OIP5, MGME1, GMNN, CDC6, PAQR4, UBR7, DDX11, PBK, TCOF1, RNF26, CKS2, PHGDH, TK1, FOXM1, DSCC1, PCNA, SHCBP1, KIF14, FIRRM, DSN1, NEIL3, CENPW, TOP2A, C5orf34, NUSAP1, CEP78, ARHGEF39, KPNA2, CDC25B, NMU, DEPDC1, TMPO, RAD18, AURKB, RFC4, CCNE2, CDK2, MKI67, NEK2, ATAD5, GTSE1, NUDT1, ESPL1, SKA1, GUCY1B1, MMS22L, RTKN2, DCLRE1B, CDKN3, CENPH, CDCA7, LRRC45, CPAP, DCK, TEX30, DTYMK, KNL1, DTL, GINS1, RECQL4, KIF20B, TPX2, BUB1B, GINS3, HMGN2, FANCA, ARHGAP19, IQGAP3, TICRR, ERCC6L, H1-10, NEURL1B, CCDC77, HAUS5, H2AZ2, NUF2, GRK6, CKAP2, KIF11, SUV39H1, SCARA3, ATAD2, FBXO5, LMNB1, TMEM106C, MTBP, RAD54L, CEP128, CCNE1, NCAPH2, DUT, CENPM, ZGRF1, POLE, CEP152, MTCL2, ARL6IP1, HASPIN, SLC43A3, NCAPD2, TIPE1, DHFR, E2F8, PLK4, CNTRL, ANP32E, WEE1, BLM, SPC25, LIG1, NASP, LIN9, LYPD6, C5, LMNB2, CKAP2L, CDCA8, CHTF18, DNMT1, CENPE, MIS18A, E2F2, DBF4, POGLUT3, BARD1, ELAVL2, ZNF367, CDCA5, SASS6, C21orf58, CDC25A, POLA2, FANCB, CIT, MXD3, POLD3, EXO1, SAP30, FEN1, HMGB3, DYNC2I2, MCM7, CDK1, TEDC1, SPAG5, WDHD1, RIBC2, LRRCC1, ZWILCH, FAM111A, UHRF1, CIP2A, KITLG, PARPBP, SLFN13, PKMYT1, XRCC2, NCAPG, CDCA2, CCSAP, TONSL, RMI1, MND1, PLK1, CHAF1A, GPRIN1, RAD51AP1, CENPI, DBF4B, SACK1D, CENPN, RHNO1, CCDC150, PASK, FIGNL1, ARHGAP11A, KIF15, E2F1, CENPQ, POLE2, ORC6, MAD2L1, RAD51, HMGB2, KNSTRN, MSH2, PRC1, CLSPN, TYMS, UBE2S, DLGAP5, MYBL1, SPDL1, SGO1, DNA2, STIL, TIMELESS, MCM8, EPOR, H2AX, FANCD2, PSRC1, CCP110, MCM3, SPC24, RACGAP1, KIF18A, TROAP, EMP2, BUB1, RRM2, PCLAF, FAM111B, CENPK, UNG, USP37, UBALD2, MCM4, CDC20, GINS2, ASPM, PIMREG, RUMY4, C18orf54, PSIP1, GEN1, MYBL2, TRIP13, NEMP1, E2F7, DONSON, PIF1, CDKN2C, TCF19, CENPP, MCM6, HAUS8, CCDC15, RFC2, CENPF, NSD2, MCM10, NCAPG2, USP1, NCAPH, KIF22, POC1A, CEP55, UBE2T, KIF20A, SLF1, RFC3, BIRC5, RMI2, ARHGAP11B, KIF24, TRAIP, CHAF1B, POLA1, SGO2, HROB, GAS2L3, HMMR, MASTL, DIAPH3, CDC45, MIS18BP1, ORC1, KIF18B, WDR76, LIN54, BCL2, GJC1, SERTAD4, CDT1, BRIP1, MELK, SMC2, ZNF165, HELLS, H2AZ1, CDC7, ESCO2, SKA3, CCNA2, WDR62, NRM, CCNB2, FST, VRK1, RNASEH2A, KIF23, H1-0, RAD51C, MSH6, PSMC3IP, MYB, MCM2, CCNB1, KIF4A, CDC25C, NDC80, NUP210, EZH2, CKS1B, ZWINT, TTK, INCENP, RBL1, ANLN, CENPO, RUMY2, RRM1, KIFC1, FANCI, BTG3, AURKA, POLQ, ECT2, CCNF, CENPA, C4orf46, LRR1, TEDC2, GINS4, DDIAS, NCAPD3, BRCA1, TACC3, PTTG1, MTFR2, ASF1B, GPSM2, CDCA3, CENPU, KNTC1, DPYSL3, SAPCD2, RFC5, CHEK1, EME1, HYLS1, CCDC18, UBE2C, DEPDC1B
Column: 41467_2024_52820_MOESM6_ESM.xlsx-Figure_5A-E2F_target_genes_based_on_https_doi_org_10_1083_jcb_202009147

Genes (92): RAD50, BARD1, ERCC1, RPA2, WRN, PARG, EXO1, PARP1, EME2, PARP2, FEN1, H2AX, SMARCAD1, RAD51B, POLD1, SMC5, RMI1, RIF1, POLD2, RNF168, GEN1, PNKP, POLM, POLH, RAD51C, RNF8, RPA4, INO80, BLM, RPA1, NSMCE3, PCNA, RECQL4, RMI2, XRCC6, TOP3A, PALB2, PARPBP, EME1, RECQL, RFC1, DNA2, PPP4R1, LIG4, POLB, RBBP8, NFATC2IP, RFC3, PAXIP1, NSMCE1, PPP4C, SMC6, MUS81, BRCA1, KAT5, TOP3B, RAD51, LIG1, PARP3, PRKDC, RFC5, HELQ, RECQL5, RTEL1, NSMCE2, RAD52, FANCM, DCLRE1C, BRCA2, RAD54L, SLX4, RAD54B, SWSAP1, XRCC3, PPP4R2, RAD51D, POLD3, BRIP1, XRCC4, POLQ, TP53BP1, UIMC1, NBN, RFC2, NSMCE4A, POLD4, ZSWIM7, POLL, XRCC5, RFC4, RPA3, XRCC2
Column: 41467_2024_52820_MOESM6_ESM.xlsx-Figure_5A-Unnamed_1

Genes (28): DNTT, MSH2, RFC4, ATR, RPA3, MSH6, BRCA2, PARP1, MRE11, DUT, PARP3, CLK2, XRCC4, RPA2, CUL4A, ALKBH1, CUL3, DMC1, POLD3, LIG3, PMS2, APTX, RPA4, BARD1, XRCC3, RFC3, CUL5, EID3
Column: 41467_2024_52820_MOESM6_ESM.xlsx-Figure_5A-Unnamed_2

Paper: PMC11502682
